Paper: PMC8526198
Gene lists read by software from the paper's tables and supplementary files (Rummagene). Names were converted to human gene symbols, whatever the organism studied; row order is not kept.

Column: IJE2021-4926323.nxml--Gene_name
Caption: genes, and the box plots of 3 upregulated genes by RT-qPCR are shown in **Table 3**  The mRNA expression in samples of APA compared to ones of NFAPCP4ATP2A3CYP11B2CLCN5HTR4VDRAQP2
Genes (7): AQP2, ATP2A3, CLCN5, CYP11B2, HTR4, PCP4, VDR
